Source: Rummagene, which extracts columns of genes from supplementary tables. Genes are given as human symbols even where the study used another organism, and not in the table's order.

Genes (5): ACKR2 CENPX DIO3 MAB21L3 UBA7
Column: cjc-40-06-576.nxml--Compound
Caption: 采用空白样品加标的方式对7种二甲基环硅氧烷的回收率进行试验,分别于空白样品中加入低、中、高3个水平,按照1.4节中所述的处理方法进行处理并进样测定6次,计算平均回收率和精密度,结果见表3和**表4**  不同配方体系化妆品中7种二甲基环硅氧烷的日内精密度和日间精密度(n=6)0.5mg/kgD3D4D5D6D7D8D9

Paper: PMC9404057
